Paper: PMC4820104 (part 1 of 3)
Gene lists read by software from the paper's tables and supplementary files (Rummagene). Names were converted to human gene symbols, whatever the organism studied; row order is not kept.

Column: pone.0152929.s014.docx-0-MYC
Caption: suppressors, 1 oncogene and 131 other genes had mutations in their DNA binding regions (**S9 Table**)  The list of 141 proteins that have nsSNVs in their DNA binding region.(DOCX)  Click here for additional data file
Genes (24): ARID5B, SOX9, HNF1A, RFC1, PAX3, TP53, NFAT5, FOXO4, CXXC1, JUN, USF1, RUNX1, ESR1, WT1, TP63, TET2, GATA3, MSH2, H2AC4, VWF, BMAL1, MSH6, FOXM1, MAX

Column: pone.0152929.s014.docx-0-RXRA
Genes (24): POLI, POLL, BORCS8, CLOCK, PITX2, SOX2, MECP2, MTERF1, POLM, YY1, H2BC11, SATB1, NABP2, POU6F1, NKX2-5, NR5A2, TBP, TDG, F2, ZBP1, H2AZ2, RARA, NR1D1, IL6

Column: pone.0152929.s014.docx-0-RECQL
Genes (24): VDR, H2BC12, FOXO1, BLM, PCBP1, PCBP2, ERCC4, H3-3B, HMBOX1, MAFA, MPG, ALKBH2, DDB2, BANF1, APEX1, IRF3, SPDEF, H3C7, RELA, HMGA1, NFYC, KMT2A, NFYA, XRCC6

Column: pone.0152929.s014.docx-0-HIST3H3
Genes (24): PGR, ETS1, NFATC1, H2AZ1, H3C13, TERF1, TARDBP, WRN, ETS2, NFATC2, HOXB1, FOXA3, ETV1, TOP1, PAX6, MSH3, TFAM, STAT1, NR1H2, HNRNPA1, TERF2, TOP2B, U2AF2, FOXK2

Column: pone.0152929.s014.docx-0-HNF4A
Genes (24): POLK, SMAD3, GLI1, POU2AF1, ZNF217, MBD4, GBX1, CEBPB, POT1, POLB, SUB1, HNRNPD, ZBTB33, CENPB, KMT2B, FOXO3, ESRRB, FOXP2, TBX1, POU2F1, E2F4, MXD1, TP73, MEF2A

Column: pone.0152929.s014.docx-0-PARP1
Genes (15): MGMT, GTF2B, SRY, NFKB2, NFKB1, FEN1, TDP1, HNRNPK, LIG3, ELK4, MBD1, AIM2, THRB, ELK1, FOXP3

Column: pone.0152929.s013.docx-0-ADAR
Caption: structures for 10 tumor suppressors, 2 oncogenes and 168 additional genes bound to DNA (**S8 Table**)  The list of 180 proteins that have at least one PDB structure co-complexed with DNA.(DOCX)  Click here for additional data file
Genes (25): ELK1, AIM2, DR1, DRAP1, CENPA, AGER, CENPB, ALKBH2, ELK4, APEX1, ERCC4, ARID5B, E2F4, CNOT6L, APTX, CEBPB, ERG, BMAL1, DDB2, ATF2, BANF1, BLM, CXXC1, DNMT1, CLOCK

Column: pone.0152929.s013.docx-0-ESR1
Genes (25): FOXP2, GLI1, FUBP1, FOXO1, GATA3, EXO1, GBX1, ESRRB, H2AZ2, ETS2, FOS, ETV1, FOXP3, FOXK2, FOXM1, FOXO3, GTF2B, ETS1, H3-3B, H2AC4, FEN1, FOXA3, F2, H2AZ1, FOXO4

Column: pone.0152929.s013.docx-0-HIST1H2BA
Genes (25): H4C14, H3C13, HMBOX1, HNRNPA1, H2BC12, KMT2B, IRF3, H2BC11, IFI16, HNF1B, H3C7, HNF1A, MAFA, HOXB1, JUN, HMGA1, IL6, H3-4, MAX, HNRNPD, KMT2A, HNF4A, LIG3, HNRNPK, LIG1

Column: pone.0152929.s013.docx-0-MBD1
Genes (25): NR1H2, MSL3, MECP2, NABP2, NFATC2, NFKB1, NFAT5, MBD4, NKX2-5, NR1D1, NFYB, MGMT, MSH2, MEF2A, NFKB2, MTERF1, MYC, NFYA, MSH6, NFATC1, BORCS8, MPG, MXD1, NFYC, MSH3

Column: pone.0152929.s013.docx-0-NR5A2
Genes (25): POLI, POT1, PCBP2, PARP1, POLM, RARA, RELA, POLL, PGR, POU6F1, POLB, PAX3, RBPJ, POLH, PAX6, OGG1, PBX1, POU2F1, PCBP1, PITX2, PDGFB, POLK, POU2AF1, RECQL, PUF60

Column: pone.0152929.s013.docx-0-RFC1
Genes (25): TARDBP, TCF3, SUB1, SOX9, SMAD3, SATB1, SOX2, TAL1, SRY, TET2, RXRA, TDP1, TBP, RUNX1, SRF, STAT1, TBX1, SREBF1, RNASEH1, TERF2, RFX1, TDG, TERF1, RPA1, SPDEF

Column: pone.0152929.s013.docx-0-TFAM
Genes (23): TP73, TFDP2, TP53, XRCC6, ZBP1, TOP1, WT1, U2AF2, ZNF217, YY1, TP63, THAP1, UNG, ZBTB33, VWF, THRB, VDR, UHRF2, USF1, XRCC5, UHRF1, WRN, TOP2B

Column: pone.0152929.s010.docx-0-HomoDimer
Caption: that were confirmed to form biological oligomerizations by PISA[43], and directly from the literature (**S5**)  The list of PDB interfaces that were predicted to be biological via PISA webserver.(DOCX)  Click here for additional data file
Genes (24): BCL2, FGFR2, TP53, HNF1A, HRAS, BRAF, ABL1, B2M, SPOP, PPP2R1A, ERBB2, RET, EGFR, APC, MDM2, NF1, TNFAIP3, IDH1, MAGI1, MET, NOTCH1, SMAD4, KIT, CBL

Column: pone.0152929.s004.xlsx-Ranked_Interaction_List-Protein_1
Caption: by the ratio of their probabilities given the amino acid composition of the interface (**S2 File**)  PPI Rankings.(XLSX)  Click here for additional data file
Genes (2466): SFTPC, PARP10, PTS, CCND1, CHKA, GABARAPL1, BANF1, S100A3, SKP1, ACOT11, MLYCD, GSTK1, GPS2, SERPINA10, H3-4, PEPD, PABPN1, ME2, DAAM1, CACYBP, TLR2, XRCC1, PYGL, BMX, TPT1, KLRC1, VTN, SF3B6, SDC4, PTPRZ1, DLG4, MASP2, HSPA8, CDK6, UPF3B, COL1A1, SNX24, DIRAS1, DYNLL1, SORD, TXNRD1, BMP7, LYPLA1, S100P, MASP1, ITSN1, SULT1A1, APEX1, AKR7A2, ARL2, STK4, MIF, PITRM1, ARHGEF12, WARS1, CDY2B, UFC1, FAAP24, C1QC, TREM1, PFKFB1, FGF9, APOBEC3G, CYP2C8, BRD9, CALR, RNF146, CLK3, NLRX1, DMC1, CD2AP, ACAP1, MTA1, CRTAM, A2M, NTNG1, DST, AKT3, NONO, PSAT1, RUVBL1, PIN1, GP6, PDE3B, FAP, MMP14, BIRC6, IL12A, TRIM28, NTF3, COPS5, KDM8, BRPF3, RBBP9, NCBP2, USP15, CDC7, CBX5, PPP5C, XPA, GAPDHS, SNUPN, NME2, SLC4A1AP, RNF8, BAD, PANK3, PUF60, TJP2, ARHGAP20, ZGPAT, FTL, PLXNB1, ACVR1, LXN, STRADA, IPO13, ZNF24, ADAM17, CXCR4, FBP2, UBE2F, NCR3LG1, CADM3, TPI1, PCBP2, GMPR, BCHE, RABEP1, TSN, CTSA, RXRG, EXOSC7, UBE2Q2, MAPK10, TEK, AHCYL1, AURKA, DOCK9, LGALSL, CRYL1, ALKBH2, DIMT1, EPHA1, PDCD4, STIP1, CTSL, ARF6, TERF1, STK11, DHRS11, NDOR1, TULP1, CDKL2, LTF, ACY1, GGA3, CISD1, ARHGAP32, CTLA4, ERVFRD-1, PHF19, RGS16, FHOD1, PAK5, CYBA, CCL4L1, VRK3, GCA, RXRB, QPRT, SFN, COMTD1, TOP2A, NR1D2, BRK1, NUDC, DHX9, HDAC7, ITGB2, GMNN, NTF4, FABP5, IL22RA2, TPST2, RPSA, ITGB3, SENP2, DHPS, UEVLD, FLNB, SEPTIN3, NOS2, USP2, BPGM, NCOR1, CXCL12, EXOSC10, FAF1, HSPA1A, AMY1A, EHMT1, GBA1, GPHN, KDR, NOTCH2, COG4, AMD1, RHPN2, UPP2, ECI1, CAPN1, CEACAM1, NUP43, RAB11FIP2, HBB, MMP9, BMP3, ACACA, CBX7, DLG2, CDC34, DCTN1, CTSV, FKBP1B, LONP1, RAB6B, CERT1, MDC1, F9, AOC1, GPD1L, UMPS, CYTH1, NACA, ERCC4, NNMT, HMGCS1, LGALS7, NECTIN2, NAGS, CFH, GIPC2, CYP2C19, FGB, AHI1, FABP2, S100A2, CRP, FGF2, HSD17B1, CRYAB, MAP1LC3C, ITPA, GAD1, C8G, SHARPIN, PDLIM5, TRIM63, CLASP1, DTD1, RPL10, MAP2K2, LARP4, CD207, DNM3, AKAP5, CD1A, GRB10, OTUD1, MDM2, SPC24, CAMK2G, CTH, HSPA6, STEAP3, SERPINI1, DNMT3B, BKGD, ALDH3A1, PDE5A, DHRS4, TIGIT, CAMK1G, IL15, UGT2B7, GPX8, PCSK9, CENPS-CORT, MAPK11, FLT1, EPHX2, MAPK6, POR, BRD3, C1QBP, HSD11B1, HEXB, TRAF4, CAMP, AMFR, FECH, HHIP, HADH, ILF3, TCN2, KARS1, TXN2, LAMP3, MCAT, SAT2, ALDH2, CD209, ITGAX, EPHB4, UBE2L3, F3, VCL, PRLR, KPNB1, MAST3, LIN28B, ARNT, PSMD7, LCK, RRM1, TRAPPC4, DDX25, MAP3K3, AURKB, NBR1, ETV1, EFNA5, HEY1, MYH7, RNF31, RAB2A, STIM1, PRP4K, DAG1, CD81, RPS4X, ACP3, HMGCR, CRYM, SPIRE1, S100A10, MLH1, UBR5, NECTIN1, STARD5, CGA, PPME1, SNRPD1, PDE6D, UCHL5, BAIAP2, ERP27, H4C16, ASMTL, SMYD3, LACTB2, PTK2, BRMS1, NBEA, PDE2A, TSEN15, SEC22B, IAPP, PDGFA, CYP2A13, DPP4, TLR8, CREB1, MCPH1, SERPINA12, HBP1, SYN3, RAC2, WDR5, ACSS1, PEX19, PHF20, HIBADH, HTT, PTGIS, ACOT13, ACTA1, CD1B, GPI, BTLA, IL10RB, CA6, PLXNC1, TBC1D22A, BBC3, RGS1, UXS1, MEN1, IDE, SPTB, PTPN23, RAB8A, ARF4, PSMD4, XCL1, IMPA2, TPMT, DOK1, NXT1, YWHAZ, HNRNPAB, AXIN1, ARG1, CALM1, LMNA, AUH, IMPA1, ITGAV, ITGA5, PDCL2, USH1C, ID2, PPBP, IFI16, GART, SOD1, TATDN3, PPWD1, TBP, RUVBL2, PRPS1, RPLP2, NFYC, EBF3, DDX39B, NCKAP1, NFYA, BAG5, NTRK1, CEP170, IFNLR1, PDE4B, GSTA1, APRT, ASPA, CXCL1, SEPTIN6, EIF4A1, CENPB, SIRT1, CYB5R4, CAPS, FASN, RCOR1, POLR2A, IL2RG, HRAS, CSNK1E, YARS2, HCN4, BROX, NAE1, PECR, ZDHHC17, KMT5A, F5, DLG3, SPON1, CDON, RNASE1, EIF3B, XYLB, FRAT1, CDKN2A, ANXA2, STAT1, CTSS, GRHPR, HK2, BMPR1B, DOK5, SIRT5, CA12, SEPTIN7, BRCA1, PIP, EXOSC2, IL1B, L3MBTL1, GUCY1B1, GC, GLUL, BCL9, ILK, CYP2E1, IGF1R, CDK2AP2, UTRN, AHCY, HFE, HSPBP1, SDCBP, SEC24C, DCAF12, PRPF4, GFER, SORT1, DAPK1, SNCA, ESR1, MORF4L1, KRIT1, JUND, HNRNPM, SMG6, ABO, CHP2, SNX7, UBE2G2, GZMH, PCK1, RUSC1, ADAM22, SULT1C2, GSTA2, IL13, AKR1B1, FCER1A, PARP12, GMPR2, SF3A1, SCAF8, PIAS2, DUSP23, LGR4, NCR3, LY86, NDEL1, CD84, IFNA2, SERPINB3, IDUA, AP2B1, APOH, BTRC, SSBP1, BCL2, HTRA2, CBX3, C8B, SETMAR, DNAJB1, PDF, FABP1, SYNJ2BP, DPP7, CHKB, VEGFB, LDHA, DNM1, PMS2, MYC, TNK2, NME4, RAB11A, RALGDS, EBF1, CKMT1B, BCL2L1, CHIA, GLA, GSTM2, VAV1, FDX1, SH2D1A, SPIN1, PCNA, NT5E, BRD4, NUP98, CENPA, NCF1, KRAS, CYP2R1, GSTA4, MAP2K1, ING4, EEF1A2, MZF1, VCAM1, OS9, UNG, SGF29, FLNC, G3BP1, ESRRA, VAPB, CLINT1, TNFSF18, NMNAT1, YWHAE, PTPRB, MCEE, HLA-DRA, SLX4, GJB2, SGO1, CPTP, ARFGEF1, GSTM1, MMP13, LGALS2, TF, TREX2, TAF11, TOPBP1, EPOR, CDKN1B, SHC1, RAN, TES, IL20, ITGA4, GDA, BACE1, SOD2, CYP2D6, RACGAP1, OTUD5, RANBP2, CDNF, GNPDA1, RBKS, PPP2R3B, CDKN2C, PRKG1, KAT2B, H2AC8, ACADM, ESR2, CTBP2, PLCG1, CR2, SRI, HDAC4, RANGAP1, SIRT3, SLC9A1, MAST4, GADD45G, ATIC, IQGAP2, MAPKAP1, SEC14L2, ARF1, GLYR1, UAP1, EXOSC3, PHKG2, STK25, BIRC3, IFNG, PFN2, PIP4K2A, SNX33, TP73, IFIH1, CASP9, UBA3, CA13, PRKACA, BCAR1, AOC3, FLT3LG, DDC, SOD3, PRKAR2A, UBE2K, PRTFDC1, MTHFD1, DIABLO, GLS2, ATRX, POLD2, SPON2, RECQL, RBP4, APAF1, NME3, NUP107, FN1, CANT1, RAPGEF6, RGN, IGF2BP1, ACADS, MAOB, FLT3, UBR1, SH3BP5, CKMT2, RSPO1, IKBKG, PPP2R3A, IGF2, ERBB3, TDRD5, ZHX1, SIX1, CSF3, HIRA, TTK, COL18A1, EHMT2, RGS3, USP37, NKTR, ACBD4, RAB43, KDM6A, KDM6B, DDB1, PIK3C3, IL33R, CREBBP, C11orf68, RGS14, DUSP16, VSIG4, EEF1E1, VEGFA, NUP50, MAPK9, GNPNAT1, LEPR, MALT1, CCL14, H3C14, FABP7, PXN, GUCA1C, IL4, GFPT1, SIRT2, EGLN1, RHOQ, CHMP5, NR1I2, NTSR1, LRRFIP1, DEFA5, WAPL, GMDS, PTPRF, TXN, PRDX6, CCL3, PDPK1, CNOT9, MX1, ACBD7, TNS2, UPF1, SEC23A, EDN1, GALM, SLPI, OCRL, S100A16, SUN2, WDTC1, ASL, SPINT1, PHPT1, GALNS, SNRPF, GFUS, GAS6, KIF23, FLCN, GSTT2, RAB6A, PHF1, CXCR1, TRIM37, GGA1, NFKB1, MAP2K4, RNASEH2B, TBX5, OARD1, SRP54, GH1, STK3, RABGEF1, PTPN6, TNKS2, TRMT61B, KMT5B, RUNX1T1, RPGR, SCOC, BIRC5, ADPRS, DUSP29, EPHA8, GMPS, RBM8A, TAF5, NAGA, ACVR2A, USP21, CPA4, UBE2N, TP53BP2, INPP5E, HSP90AB1, TNFSF14, NTRK3, UPF2, POLG2, ROCK1, EXO1, GGPS1, APOA2, S100B, DDB2, PPIA, TNFSF13B, TPSAB1, RIGI, RAB27B, AKR1C3, SULT2A1, TYRO3, POU2F1, DNMT3A, CASP3, MAP3K10, KYAT1, MYLK2, SAMHD1, LTA, LALBA, NANP, GNAI3, HSD17B11, REN, ATAD2B, SH2D3C, L3MBTL3, MTAP, IL22, TAX1BP3, UBE2D2, ENO3, FCAR, S100A11, ANAPC7, BCKDHA, HPRT1, HIP1, REV3L, UHRF1, PSME1, MAGOH, APOBEC3C, BLMH, TGFBR1, MAT2B, ADH1A, MAGI1, CNOT1, HCK, PLAUR, GORASP2, IFNAR2, ACOT4, PDGFB, JAK2, TRAF2, TIAM1, RAE1, SH3BP2, RGS10, TIA1, HJURP, DYRK1A, EIF4A3, RPS6KB1, RHOC, ITPK1, TCF7L2, FARSA, IRF3, GLRX3, SDSL, RTN4IP1, SIRT6, SULT1C3, TAT, TARBP2, NTNG2, CAP1, PPARD, PSAP, STON2, ATOX1, SPTAN1, NR0B2, MCTS1, APOBEC3F, NLRP4, ENY2, EDIL3, NUDT2, BTK, TGM3, PC, MR1, GRIA2, WRNIP1, INSR, CFTR, SUMO2, FKBP5, HERC2, CASP2, FKBP1A, ALOX5, THBS1, SERPINE2, MAD1L1, DUSP10, DICER1, NUDT6, NUDT14, GALNT2, NECTIN4, AMT, TPX2, CASP7, PRKCI, KIF1A, BAK1, KAT2A, ATG5, GRM1, KCNJ4, CD4, GLO1, TRIM24, NR1H4, INPPL1, OXCT1, SPR, ACAD11, CSNK2A1, MMP3, CARHSP1, UBE2D1, ALDH4A1, CCM2, LINGO1, TAMALIN, MGAM, CDT1, LTC4S, DCTN6, RASGRP1, DEFB4B, ARHGAP27, DUSP15, CHCHD4, ETV6, MTR, DCXR, OSTF1, CD80, MGMT, NAMPT, LMNB1, RAC3, STAMBP, LGALS1, PDHB, HUS1, ESRRG, HIF1AN, SMAP2, GNAT1, FLNA, MBP, PTRH2, NOD1, WDR77, CBL, SNU13, IL2RB, BRPF1, TNF, TSG101, CX3CL1, TAF1, CDC42BPB, PMP2, XIAP, VPS25, EYA2, GYPA, BACE2, MAST1, SET, GSTO1, CUL4B, GPD1, SF1, CD86, ADH5, PRKCG, EIF4G2, RNASEL, DLG1, UROS, MCFD2, RTF1, RAD52, CKS2, SUMF1, PGAM1, UBE2C, RHEB, MSMB, DCLRE1C, PCBP1, TP63, ATG4A, SMG5, IL17RA, IFIT1, SETD6, RPE, GCH1, XRCC6, PPFIA2, C5, JAK1, ASAP3, SH3GL3, CLIC3, PARP14, HMBS, ASH2L, ANKRA2, RMI1, S100A5, L1TD1, EXOSC6, FEV, HTRA3, RAP2A, H3-5, NF2, HLA-DPA1, CRHR1, CTPS1, AKR7A3, MICB, RAC1, IL2, CASK, PTH1R, MBNL1, RRAGD, CHI3L1, GLS, S100A12, UBAP1, SRP9, PTPRN2, MDH2, TNKS, E2F1, KMT2A, NPR3, MAX, GYG1, YWHAH, ALDOB, UBE2E2, IL15RA, SND1, NCBP1, HSD17B14, PDE4A, PRIM2, CHFR, TGFB3, CHMP6, UBE2H, DPYSL5, MAPK1, CD2, RAP1GAP, EPB41, LILRB2, VPS35, ADAT2, EGF, AGR2, GLTP, NAA50, NCOA2, GIMAP7, MMACHC, RRAD, FCGR2A, PPIL2, GRK6, CEBPB, LNX1, PSPH, DIRAS2, CABP1, PIGR, MGLL, HSD17B4, MMAB, BCR, CLCN5, NISCH, CUL1, PACSIN2, SCLY, VCP, RB1, IRAK4, CDC16, BTN3A1, SPOP, SIRPA, DDX19B, PKD2L1, DEFA3, TRAF6, TNC, CYP2B6, CD5, PLCE1, CRABP2, ERH, PMAIP1, EMILIN1, HEXA, CPA1, RPS6KA5, GSK3B, IL17F, PRPSAP1, CCNA2, DDX20, BIRC2, TCF3, TAB1, SYT1, PTPRT, AK1, NDRG2, CBX2, PGK1, EFNA1, DDIT4, RPL3, PF4V1, TKT, SGTA, GGCT, NPM2, CLIC1, BCAT2, RUNX1, CAMK1, REV1, CRYBB1, HNRNPK, PTHLH, S100A9, RACK1, GABARAP, GIMAP1, ITK, S100A6, TDP1, FYN, KEAP1, ELAVL1, CHD1, GEMIN2, KIF11, SPARC, SH2B2, PLA2G7, ATXN1, CUTC, GMEB1, TLE1, VPS33A, PACSIN1, TYMP, TALDO1, CPLX1, BAG1, RRM2, LRBA, CAPN9, APCS, LCMT1, PARP16, CPSF4, PDLIM7, IDH2, OXSM, METTL21A, AR, BCAR3, MMP2, NHEJ1, B3GAT1, IL21R, CDC42, ME1, CCNT1, UBE2D3, HLA-DRB1, E2F4, PROCR, HNMT, ANGPT1, NME1, NCOA1, UBR2, TFF3, NRP1, ALB, SNX27, POLI, ERBB2, YWHAB, CD69, ADH1C, CSTA, PPP3R1, BMP6, GNMT, OTUB1, MAOA, VRK2, MIOX, EPHA2, GLRX5, ERI1, RBX1, KCNK10, ATL1, FCER2, EIF2AK2, NAGK, KLRC4-KLRK1, APOM, GRIK1, SLAMF6, CFD, SLIT2, KLHL2, FIGNL1, ACAA1, ZC3H12A, GRB7, CTNNBIP1, MMP12, PABPC1, NADK, MAPK12, B3GAT3, CYP46A1, FXN, BTF3, CNDP1, NR3C2, PTH, HK1, ARL5A, NFE2L2, FMR1, PPP2CA, CKB, CUL4A, PRNP, RPS10, RAMP1, C1R, HSD17B8, PELI2, CIAO2A, TARBP1, SRC, ALAD, CSF2RB, POLH, NFAT5, ASF1A, NR5A2, ROR2, F13A1, ESD, USP5, CD2BP2, CRYGS, AGT, DCPS, CDK5R1, PRDM1, AP1B1, MAML1, MMUT, DPEP1, TNFRSF17, CYP1A1, CCL13, HAGH, MEIS2, LGALS9, FANCL, RAF1, BTBD6, PLCB3, RNASE3, UNC119, TTN, IKBKB, DDX6, KPNA1, BHMT, MPO, VRK1, PYCR1, CETN2, RAD1, GLB1, FCN1, CASKIN1, NPPB, PIM1, CTDSP1, OGT, PPCS, DKK1, GYPC, GBP1, ARHGAP15, ELK1, CD44, MEF2A, AGFG1, CBLC, XRCC4, CA2, IL4R, CHMP2B, COTL1, NQO1, TRAPPC3, PTPRO, ATAT1, GSTP1, XDH, PTGR3, MPST, PTPN11, RPS3A, GLUD1, RIDA, NF1, PLEKHB2, GAB2, RALB, CCNC, GALK1, SNRPB, EHD1, HLA-E, MITD1, CAT, HSCB, IGFBP4, CSAD, PRDX5, SNRPD3, ERN1, EIF4EBP1, THTPA, PIM2, FARP1, EXOSC8, APBB1, CD74, SNF8, TERF2, GALE, ABL2, IL17A, XIRP2, BARD1, KITLG, COL3A1, CCL7, NCAM2, ITGB4, NFATC2, TK1, GRM5, TJP1, CD247, NAT2, CYP7A1, PDCD10, CD38, AKR1D1, USP7, KIF3B, IDO1, BTBD2, MMP1, APOA1, TAC1, PIP4K2B, MPHOSPH8, CXADR, EIF2B1, TNFSF11, TRAPPC6B, PLEC, CACNA1C, TRPV2, BPTF, DUSP26, PGD, NGB, CRMP1, IFIT2, SNRPD2, RECQL5, FTH1, RIPK1, HS3ST3A1, MEF2B, NUDT21, C4BPA, TNNC1, USP8, SNX1, PLA2G10, ZNF174, MCL1, AKR1C4, LGALS3, CARM1, SETD7, VIM, FCGRT, BCAM, NCOR2, MYO10, PIK3R1, RPA2, PTGDS, FSHB, PEX5, ZMPSTE24, KAT8, GOLGA4, TIMP1, B4GALT7, UPP1, MAPKAPK2, KLRD1, ELOB, VIL1, MRM2, CSNK1D, PSMF1, GRIK2, BID, RAB7A, TTPA, CFHR1, SMAD2, DPP6, VWF, RNASE4, AGR3, CDK5, ITGA1, CFI, NR4A1, BAX, GGH, MLST8, MYOM1, NLGN4X, ADH4, MOCS2, DMD, HGF, LILRB1, SNRPE, NFKBIA, ETS1, GEMIN6, GPX1, CTNNA1, FKBP4, UBE2I, HDAC2, ADAMTS1, ADA2, PF4, SERPINA5, NUDT1, BRD2, FRS3, CLCNKA, GIMAP2, ATP6AP2, PAPSS2, TDG, PGAM5, HMGCL, TP53BP1, LILRA2, IL7R, TRAF3, NFKB2, AIM2, MAP3K14, CSF1, IL5, FOXO3, SSU72, KIF13B, LDB1, PKM, COL4A2, ARTN, DAPK2, PTPRN, GRB14, DDX3X, HBA1, CASP1, SPTBN1, HDAC3, DACH1, MEPCE, ADSL, GSTT1, CDK2AP1, SAR1A, LRP1, CCS, IL1RN, ARHGEF4, OAT, SREBF2, RCC1, NCF4, HCRT, AP3D1, HLA-DRB3, PLK4, UBE3A, NIFK, PTPN4, KCNK1, GUSB, KDM4D, EIF4G1, SSH2, CEP43, FCN2, FSHR, RNASEH2C, ELOC, KLRF2, CXCL10, CSF2, LHPP, TIMP3, AADAT, PARN, FAHD1, LIF, LGMN, RNGTT, ADAP1, HIF1A, NUDT16, PIP4K2C, REM1, CAMTA1, IL23A, CLIP1, CNGA3, VPS16, KRT5, NR2C2, UBE2V2, BAG6, EDC3, PEBP1, NHERF1, BDH2, CTSK, ACHE, CLPP, PDIA3, HNF1B, APLP1, ARHGEF11, CYP3A4, IL1A, SYK, MAP1LC3B, DDR1, CYLD, PVR, BST2, SNX17, EGFR, PDXK, TIMM10, SAT1, RPS13, ZFYVE9, COMMD3-BMI1, TRNT1, PATJ, HLA-DRB5, VTI1B, L3MBTL2, DCP1A, GSTM4, CEACAM5, INPP5B, APPL2, SEC13, PDLIM4, IL10RA, DSP, SUMF2, MTOR, SULT1E1, GIPR, ECT2, MEMO1, ATG4B, ACAT1, HDC, SFTPD, GM2A, SERPIND1, MSL3, CA1, MACROH2A1, S100A7, PAK1, SERPINC1, IVD, AGA, MEP1B, MAFA, CCL5, GSN, RBPJ, PTPN9, TBK1, IMPDH2, PPIF, DEFA1, PARVB, GOPC, TLR4, RBP5, TGM2, SNX3, PEX3, RPS3, CD274, HEXIM1, STARD13, UCK2, ADGRE2, SMAD1, KPNA2, NQO2, CRYBB3, SKIL, SLC3A2, JUP, MADCAM1, INCENP, PTPN13, TOP2B, DEFA4, ACADSB, SENP1, PRKCA, SMAD4, PARP15, CYCS, ADGRB3, VCPKMT, APP, RBP2, PRIM1, TERT, SQSTM1, PTGES3, EFNA2, RFXAP, ORM2, IL1RAPL1, STING1, SMAD3, DGKD, HSPA9, GAPDH, MMP8, FBLIM1, TXNIP, SCO1, NFATC3, BPIFA1, IDI1, PDZK1, IHH, PPT1, NCK1, MVD, DCLRE1B, ERAP2, SNTB2, PPARA, RGS7, HBG1, LGALS8, PRDX2, TLR10, ZHX2, ADH7, ANG, DARS2, PHF2, TUBG1, RPS6KA1, IFNW1, PLG, ASAP1, PKN1, DDX53, TNFRSF4, S100A4, ANP32A, PDCD6IP, CLOCK, PPP2R1A, TRAF1, ELMO1, KLC2, MAP3K5, HARS1, RAB4A, EMSY, C1QB, IGBP1, S100A8, RASA1, TFAM, BNIP3, FGFR2, PDGFRB, CD3E, TP53I3, IDH1, PKLR, IGLL1, PNPT1, JAK3, CLIC4, HSDL2, GATA3, BIRC7, UGDH, SULT1C4, RAPH1, POLK, CDA, DNMT1, MSH3, CDYL, DGUOK, DLAT, IL34, DHX58, OXSR1, DECR1, TCERG1, VAT1L, RPA1, DHFR, SNRPA, RRM2B, TXNL4B, ECH1, HAT1, POLL, DPYSL3, NOS3, LDLR, BRIP1, CKS1B, MAGEA1, MAPK7, TFDP1, CISD2, ALDOC, TNFAIP6, HSD17B10, ANTXR1, CSK, CBS, PKIA, PLN, BACH2, DCTD, MYLK4, CARD19, PDE8A, PNMT, PTPA, KDM1A, CASP8, ACTN4, HNRNPC, MAST2, DAO, SMG7, SMO, SRSF1, BCAT1, DVL2, ADAM8, TFRC, PRKAR1B, S100A13, CHEK2, CCNB1, PARP1, YOD1, IFNB1, TGS1, DPYSL2, EPHA7, EPHB2, AZGP1, XPO1, NR3C1, HDGF, TNFRSF13C, MYCBP, ERBB4, F11, C1S, BRD1, UBE2S, YAP1, YWHAQ, FGFR1, PARK7, MARK3, TYROBP, MMAA, TASP1, ASRGL1, SCML2, LIMK1, TP53, TRADD, CMA1, CD79B, KCNQ4, CDH1, UBE2M, HNF4A, ALOX5AP, VPS4A, IL2RA, DPY30, PHF21A, CD8A, AK5, RYBP, CAND1, UTY, KIF3C, CD40LG, MAPRE1, KHK, ADCYAP1R1, FCN3, NR1H2, MBTD1, PRDX4, SERPINB5, KNG1, HPN, PABPC3, DECR2, SULT1B1, PHGDH, ARFIP2, SI, AKT2, RAMP2, AIF1L, THEM4, SNX9, SREBF1, MRE11, PTPN22, PRDM12, TGFBR2, KCND3, STAR, PDE9A, MAPK8, PPARG, USF1, FGF20, OTULIN, MSL1, ARHGEF1, BRDT, TAF4, RBM17, INS, RAB9A, KDM1B, TCF12, JUN, RPS7, FGF13, MTMR2, BDNF, CTSB, NUTF2, SMS, FABP3, ECHS1, CAMK2D, CCL20, KDM4E, BUB1B, DDX18, ITGAL, ACTN3, PALB2, NOTCH1, ABL1, TARS1, DYNLL2, ECHDC3, GSTM3, NUDT10, ADARB1, TNPO1, PTBP1, DEFB1, SDR39U1, ABI2, PLK1, ERAP1, ACAD8, DBI, TBC1D20, USP4, PRC1, STK16, WWC1, TOB1, ICAM3, KLHL3, IRAK2, PAIP1, POFUT2, SATB1, DAPK3, OPRL1, GTF2A1, NCF2, GNG2, BMPR1A, GINS3, PDIA6, SUV39H1, MYLIP, RABGAP1L, HNRNPL, CYP2A6, TBL1X, PLA2G2A, KLK7, LAIR1, FGFR3, CST3, PTP4A1, FGF1, ACOT2, LARP4B, PPIC, RHOA, HMOX1, CYB5B, EIF4E, ITGB1BP1, PGF, KHDRBS1, CTNNB1, CSNK2B, NMRAL1, CIB1, HINT1, CCL2, MPG, HMOX2, HSP90AA1, H3C1, GRIP1, PCGF1, PBRM1, PTGR1, CRYGD, DEFA6, TNFSF15, GSTO2, THG1L, BCL2A1, RNH1, DNMT3L, DMPK, LGR5, EEA1, NLRP3, CD46, ENO2, ICAM1, CDK2, ACE, CCNE1, FADD, EPHA4, GTF2F1, ECI2, PIWIL2, CBLB, OSBP, UBA2, ACTL7A, IRS1, ID3, RXRA, CES1, FH, LIPF, TNNI3, HDDC2, BCL2L2, AIMP1, PATL1, DOCK2, DDX41, DYNLRB1, RASL12, DDAH1, DLD, FOLR2, B3GAT2, CASP6, UHRF2, GINS2, CADM1, ACACB, NXF1, RPL7, UCHL1, ARID3A, HDDC3, NSMCE1, AFF4, EDA, SAE1, NUP35, GSR, HDAC8, GCG, RPS18, SENP8, FAS, SMYD2, RET, LCN2, TOM1L1, NACC1, NFRKB, JMJD1C, LYZ, HNF1A, SKP2, GLOD5, SH3GL2, DRD3, KCNIP1, G6PD, MAP2K6, CDY1B, RND1, ARG2, STK24, CENPE, P4HB, ACOT7, MUS81, HGFAC, PTPRG, DNMBP, H2AX, SUB1, PRPF8, ADH1B, CDKN3, JMJD6, CTDSPL, CUL5, KCNU1, PDK4, BMP2, AHCYL2, RBBP7, MARK1, MDM4, NEK1, CAMK1D, CTSZ, ODC1, CXCL2, MET, OTC, PLAU, PALS1, CREG1, RRP8, IMPDH1, PAPSS1, DDI1, PARVA, PPIE, PGR, ELAC1, IL6R, CHMP1A, RPS2, SKAP2, BACH1, APOBEC2, TNFAIP3, CTDSP2, SOCS4, ALK, FNTA, RPS27A, GHRHR, SACS, GINS4, SPHK1, QPCT, VASP, SOS1, POLR2D, HBG2, PPP1CA, SMAD7, BSG, DARS1, DUT, STK10, ALKBH8, RGS2, SNAP25, CYP11B2, GPC1, PUM1, PNLIPRP2, FBP1, HINT2, KDM4C, DPP3, DUSP5, FCHO2, RPL23A, NT5C, FEN1, CXCL8, LMAN1, PEG3, RPRD1B, NR1D1, RELA, H3-3A, LDHB, NEDD8, UGP2, TINF2, PEX14, ADAMTS4, RFXANK, EP300, NUDT5, HSPA5, TPK1, CYP2C9, NRIP1, GMFG, P4HA1, ACD, HMGCS2, PDE4D, APPL1, IGHMBP2, CD55, ITGA2B, ACTN2, PITPNA, ACOT12, MAPK14, PAK4, FST, KIT, NHERF4, VIPR2, SUFU, RASEF, NCOA3, IGF2R, PTPRM, KLHL11, RIOX1, UBE2B, APC, RPS11, THRB, TRMT10A, PNP, SNRNP200, NMRK1, MARK2, RPL7A, ORC6, RBM12, ANXA5, KCNQ1, APBA1, TNFRSF1A, GLMN, C3, ARL6, PEA15, ERBIN, TTBK1, NGF, EPHB3, SNRPA1, LRPAP1, NCOA4, B2M, PGLYRP4, INHBA, BCL2L11, RAB4B, RBCK1, AKAP10, PAFAH1B2, UBA5, CASQ1, MSH2, CAPN2, RAB5B, ALDH7A1, PTK2B, RALGPS1, CCL17, FDFT1, BRAF, RMI2, PRSS3, HTRA1, HEBP2, CTPS2, STK26, FOLR1, ASB9, ACSM2A, GRB2, PLXNA2, CRKL, PLEK, FOLH1, SRXN1, MAD2L1, B4GALT1, MPP1, RAD18, MAD2L1BP, PPP2R5C, SELP, TNFSF10, KDM4A, IL1RAP, CDCA8, ERCC1, NMT1, TBC1D1, CBX8, CBX6, CYTH2, MAPRE3, MRI1, F11R, CYP17A1, SRF, SSB, HLA-B, BIN2, LMO2, HPGDS, GSTA3, DAXX, TAF10, SEPHS1, SUMO1, UBE2W, BMPR2, TNNT2, MMP10, FSCN1, ARHGDIA, SCNN1A, PTPN1, CYGB, BST1, RALA, AKT1, BCL6, RABIF, TTR, CLEC4M, UBE2Q1, TRPV4, AGXT, PDE10A, INSL5, MPDZ, FGG, PSMG3, CNTF, RAB5A, ARHGDIB, CDC37, CUTA, NEDD4L, S100A14, GGA2, ITPKA, AP1G1, RNF103-CHMP3, YWHAG, GTF2H5, SYTL4, SEMA4D, HLA-A, COMP, ZG16B, SUPT5H, IL1R1, LIG4, GPCPD1, ZBTB17, RANBP3, NSUN4, ALOX12, CSTB, WASF1, MVK, DCK, S100A1, ATG12, H2AZ1, IL13RA1, AGO2, FBXL5, CHMP1B, HOMER3, RBBP6, TPRKB, NEU2, ETFA, NCAM1, CAB39, TPSB2, MECR, GNAI1, PDCD6, KCNK4, PDHX, SPRY2, RPS21, SIAH1, NOVA2, MKNK1, ANK1, PPARGC1A, PANK1, TYMS, NR4A2, MERTK, TGFB1, RAVER1, SERPINE1, HVCN1, THAP4, CHMP4B, SRM, NPM1, SCN5A, KCTD5, DRAP1, PASK, KNL1, IGF1, LARS1, NMNAT3, IL5RA, IL6ST, OLR1, U2AF2, SPSB1
